Gene lists read by software from the paper's tables and supplementary files (Rummagene). Names were converted to human gene symbols, whatever the organism studied; row order is not kept.

Genes (1924): HPGD, PARP8, RESF1, PDIA6, AHR, PKHD1, TYRO3, MAP7, GZMH, MELK, LRIG3, MARCKS, MAP7D2, SLC39A5, IL2RB, CALB1, CHST5, SLC2A1, NHSL3, GAL3ST4, CD48, TAC1, CDKN1A, CLEC2D, PNPO, STX11, PIP5KL1, NEFH, TMEM178A, BIRC7, CD3D, ERAP2, EVI2B, IL2RG, SNX10, DEFB1, NPR3, LGALS1, SOWAHC, GLTPD2, CLUL1, MME, DPEP2, CEBPA, GUCY1A1, CRISP2, PSG11, FUT6, SIGIRR, BTLA, EPB41L5, ITGA4, KIF11, NAT14, PLA1A, MLXIPL, TNFRSF11A, GK3, LY75, SLFN11, PCP4, CORO2B, GTSF1, NSA2, TNFSF13B, CCR5, SERPINA6, XPOT, ERICH4, CD163, GBP1, UQCRC1, CYRIA, CLEC4A, MTTP, RAB25, TMEM125, GMFG, MMRN1, SMLR1, NINL, PLPP4, AGXT2, PEBP1, ANO5, PDE10A, CA2, TDRD9, COL4A3, TMEM72, BEX2, ACTRT3, KCNK5, TSPAN1, HYAL1, LY6E, SCD, ACKR1, SLC7A7, CARD6, DEGS1, LAMC1, TMCC1, SHROOM3, TNNT1, PKLR, HMX2, CST7, TCEAL2, NPHS2, VIL1, P4HB, INSIG2, GOT1, PATL2, COXFA4L2, WNK3, GCDH, DARS1, FLRT3, TRIM55, TK1, NAPSA, COL5A3, DIO1, ASPG, AQP2, ATP6V1C2, HPCAL1, HIGD1A, EMILIN2, ZNF273, CDC42EP5, AKAP3, MRLN, PF4V1, SLC5A11, PLEKHO1, DUSP26, VIM, ITK, TSPAN7, HLX, ARRDC3, MDH1, TINAG, LIN52, CLYBL, TMC4, GGACT, PAQR5, KL, SLC1A4, DNER, MMUT, S100A2, PLEKHG4, RAD51AP1, VSIG1, C10orf143, CRTAM, GGTA1, MRO, TGFBI, TNNC1, HOXB8, BBOX1, TRIB3, STK10, TYROBP, HLA-B, GPAT2, HAVCR1, RAB37, ARHGEF10, CSPG4, DLGAP2, CDC20, SERPINI1, SYK, MAP3K7CL, ZNF267, ATP6V0A4, MINAR1, MT1E, HLA-C, MT1HL1, P2RY14, FLT1, IL7R, APOO, BPHL, GPC2, PSMB10, TIPE2, TNFSF14, SLIT2, RASL11B, PAIP2B, DMRT2, C1S, ARL4A, FPR3, SMOC2, OSBPL6, DENND5A, UHRF1, CKAP2L, SLC22A11, SPNS3, LAPTM5, PLA2R1, NR0B2, IDNK, FMNL1, AUH, CAV1, DDX60, FMO4, PLOD3, FSD2, CDC7, ALLC, SPX, JAZF1, GRAMD1C, RGS18, GPR171, NR3C1, TMEM255A, MATCAP2, LDHD, HECW1, LAX1, CCDC91, ABCC1, KISS1R, KCNK3, HIBCH, NLRC3, SERPINH1, PCDHB12, CTSD, TNNT2, PALM, SIGLEC10, ANO1, TLR4, CD74, CHP2, APOBEC3B, MAP3K20, COLGALT1, SCNN1A, CR2, FAM169A, CTSV, SLC13A2, LHX1, NELL1, MLKL, PCYOX1, RHBG, C1QB, TENM2, SLC22A13, CLIC5, SUCLG2, TMEM71, FXYD4, LILRA3, TMEM100, CDH11, ALDH8A1, PCDHGA8, PGGHG, CDK1, ZHX2, PCLAF, CLDN19, RRM2, COL1A2, RAB7B, HPSE, MCUB, SPESP1, CPAMD8, GINS1, ACSM2B, PLEKHA6, C16orf89, ITIH5, GPR132, ADM, PCDHB6, DOC2A, CHN2, FOXI1, TRIM63, PCDHB14, CCDC110, MRGPRF, CORO1C, STAP1, STMN3, PFKFB4, UPK1B, KDELR3, PYHIN1, CENPK, RGS7, ARSF, TRIM5, GPC4, SLC26A4, DOCK10, CHST11, CMPK2, IL33, RBP5, IGFBP2, PWWP3B, LRRC19, PHYHIPL, PEPD, ALPK2, SPSB1, CBR3, CELF2, CDH13, HAUS6, FREM2, GABARAPL1, CYP4X1, ABAT, NAT2, PDK1, FBN1, SLC27A3, EMX1, PXDN, GPSM2, IL15, SLC4A9, PMAIP1, CLCN5, NUPR1, ITGA5, AKR7A3, IL10RA, SIM1, PABPC4L, H2AC17, NEURL1B, BRCA1, EML6, PLAAT2, CCNB1, GALNT3, GZMA, FBLN5, IL13RA2, TLR7, DENND3, ZAP70, SLC26A9, PMCH, PRUNE2, THEMIS2, CD163L1, PPP2R2B, EPHX2, ERVMER34-1, COL4A6, TSPO, SLC5A2, BTD, BCL6, IL33R, NDC80, LDHA, RPS6KA6, SOSTDC1, CMC4, RAB38, PLPPR1, INPP5D, SLC7A9, TUBB6, TFCP2L1, ALDH7A1, DOP1B, HCLS1, NKG7, SLC6A19, STK39, KIF18B, CD70, KIF2C, SLC16A1, APLP1, FHIT, PHKA2, LARGE2, FIGNL1, MSR1, ZNF611, SACS, NOD2, CDC50B, CCL4, RGS10, SLC25A10, BTN3A2, DACH1, SEMA5A, SLC13A1, ACADM, COL4A1, OSCAR, CEBPD, TYRP1, ERP27, LCP1, C3AR1, MTURN, AQP6, HOXA7, RNF182, GLUD1, S100A4, APCDD1L, SCN7A, KCNJ10, SLC2A3, ADAP2, NEK2, AMDHD1, SAMHD1, STIL, LEAP2, SLC15A4, P2RY13, CLIC2, AIF1L, ALDH6A1, LINGO1, MMP17, STEAP1, FXYD5, RBM3, SCNN1B, PMEPA1, TMPRSS4, SHISA9, RPS3, VCAN, PLVAP, C1orf216, IGF2BP3, HDHD3, COL3A1, PTHLH, NUP85, HMCN1, PLCD4, SCG5, EHD2, SERPINE1, NCKAP1L, CKMT2, BMPR1B, E2F8, TIMD4, ADAMTS16, GBP2, NAGS, ICAM1, HTRA4, IGLL5, ATP6V0D2, BTN3A3, C16orf54, LAIR1, MYBL1, TRPV6, TSTD1, TTC39B, ANGPTL4, BKGD, PREX1, ITGAL, RENBP, HENMT1, LZTS3, SYTL1, CHAC2, NRN1, CENPF, FAM151A, TM4SF18, KCNN2, GJA1, ATP6V1G3, BIRC3, SCG2, THBS2, ABCA12, SORD, FOXC1, PRODH2, EPN3, OTOGL, ETNK2, FAM222A, TBC1D10C, VNN2, SCN4B, FABP1, CCDC102B, SORCS1, LPAR5, C3orf70, PIP, DLG2, PSMB9, CTTNBP2, PLEKHA5, AOAH, ARFGEF3, SCARF1, DDB2, ATP6V1B1, ZNF792, KLK7, IRX2, ASB9, ACADSB, SFR1, LYZ, CDHR2, HADH, TNFAIP3, RPL39L, TRIM9, AZGP1, ZMYND12, SLC25A25, RARRES2, RBM28, FSCN1, COL4A2, DNASE1L3, SLC33A2, ACSBG2, PDLIM1, ATOH7, PHYH, CYP4A11, CNOT12, PCDHA10, SPINK13, CFD, WNK4, SLC1A3, FGR, DEF6, HAPLN1, KCNS3, TCN1, VSIG4, CSDC2, COL4A4, TEX11, KCTD6, RGS1, SCNN1G, STC2, TTK, THY1, HK1, IL10RB, PLLP, RBPMS2, DCK, PLOD2, CCDC160, GPR84, CAPG, RAB4B, CRIP1, SFRP1, CTXND1, KCNE4, KLRB1, SLC47A2, CDH3, GBP5, SLC16A10, POU5F1B, CDKN3, IGSF5, HPCA, COL21A1, KCNK17, FYB2, DEPDC1, TIGIT, TAP1, FRMD6, ACSS3, GIMAP2, ATP5IF1, ATP8B3, CD2, CASP1, MIOX, FABP3, FGFBP1, PSAT1, AIFM1, CWH43, GZMK, MGAM, SPARCL1, CENPU, MUC15, DLGAP5, TMED6, IL17RD, SAMD3, CSTA, CDKN1C, GSTO2, TMEM61, RPL22L1, OAS2, SIPA1L2, ALOX5AP, PNPLA3, HOXD8, FHL1, TCF4, CMTM4, ZBED8, FOLR1, H2BC12, TRAT1, HRG, CAVIN1, TTC13, LY96, PLPPR5, TAGAP, TRIP13, PLAAT1, CASTOR1, SLC39A4, CEMIP2, SYNE4, CD44, PCDH17, SELENBP1, TSPAN13, GADD45A, CRYM, MICB, PC, ASPHD1, FGF11, DSN1, RB1, GBGT1, LCN12, SLC51B, RNASE2, SLC41A2, FBXL8, ASPM, PCSK1N, FMOD, FGF1, SYT6, INHBE, PHYHD1, ADORA2B, NIBAN1, CGN, PPP1R3B, IRF8, RCSD1, GLOD5, GCM1, APOLD1, COL1A1, AQP9, DTL, MMP1, VEGFA, FBXO21, TRIM22, ARHGAP24, MRAP2, BEST4, SLC6A18, DERL1, TTC36, PSMB8, HLA-DRA, FMO1, CSF2RA, TMEM52B, IL10, P2RY12, RNF150, TAGLN3, CHSY1, CCND3, BATF, SLC2A2, ITGB2, SGO2, FGF9, C1R, FCGR2A, ASB2, CYP4F3, GRB14, SLC16A9, LYPD6B, NMB, C1orf162, CAV2, TLR2, CD40, CTH, MS4A4A, APAF1, SCN2A, MUC13, WIPF1, SLC16A5, SCN3A, NKIRAS1, TYMS, C1orf226, COL15A1, STAT1, TPK1, SLC34A3, MYH8, SYT13, CD86, CNKSR1, RBM12B, FANCL, UBE2C, POLE2, KIF2A, ENPP3, EYA2, BIK, CD93, RNASE6, CD37, HAGH, SAMD5, SLC5A10, RAB31, ABCB1, MEF2C, CYP39A1, CCDC181, GZMB, HJURP, ZNF558, UCP2, COL5A2, SERPING1, CYTL1, SYBU, HLA-DQB1, SMAP2, NUF2, STEAP2, PLXNC1, LGSN, PIPOX, AIM2, LDLRAD3, ADH5, PLCXD3, CENPE, MCAM, UBE2T, ATP1A1, BTG1, GM2A, CYSTM1, DDN, ANXA1, PDZK1, APBB1IP, CTSH, DHRS9, MICAL1, OGFRL1, ANKS4B, DNMT3L, POTEM, SLC5A12, CCL28, PRR11, UCN, SLC30A2, LCP2, L1CAM, LRRC2, CALML3, DMGDH, LGALS2, PTGFRN, TLCD3A, CCL18, NT5E, RUNX3, TRPC1, ARMH4, GPR18, EMX2, CEBPB, C1orf116, NEIL3, NEB, NETO2, DPYS, PGK1, FABP7, SH2B3, CEP55, DCXR, A1CF, SH3BGR, RGS17, CYBB, TMEM92, PLA2G4F, VAV1, LAMA4, MCM2, CTHRC1, MACROD1, NINJ2, APOH, OLFML2B, NCOR2, ANXA9, SACK1B, ANGPT2, NOL3, MT1H, SLC60A1, CXCL5, ZNF485, CYS1, MAFB, TM6SF1, ARHGAP4, ANKRD2, PLCL1, ETV7, RPA1, TCF19, TPST2, EOMES, HCK, FCER1G, VWCE, PLP2, RIDA, S100A10, DUSP4, LGALS3, PRELID2, ENTPD1, RGN, SLC6A1, ADH1C, ZNF395, CLDN2, PLCB4, MYOF, VTCN1, CRHBP, CA10, MN1, KLHL6, GBP3, CLCNKB, OXCT1, PLAC1, CCDC178, SSPN, CYP17A1, NAP1L2, NMI, IGSF11, SHMT2, KNG1, TUBA1A, FAM81B, GASK1B, DIAPH2, IFNG, CDCP1, MCOLN3, MYADM, ACY3, CXCL13, CLTRN, FAM3B, KLHL13, IFI44, CYP4F2, HAO1, MMP9, SEC24D, ERO1A, ANKRD36B, MAL, KCNJ15, HLA-DPB1, TST, SLC25A33, PARM1, TMEM207, SMTNL2, TMEM45A, MARVELD2, KCNJ1, BCL2A1, TMEM95, PCK2, MTHFD2, LAMA5, KCNMA1, S100A11, SLC43A3, IFITM1, REEP6, EFHD1, KIF4A, CLEC14A, RAPGEF3, AQP1, MCM7, ST8SIA4, LPAR2, ACSF2, MT1G, QPCT, MNDA, CHODL, IRX3, CDCA3, SUSD2, RPS19, GPI, ERBB4, IFI27, STEAP3, NCAPG, DOCK11, TRIM59, IGFBP1, TMEM63C, SLC15A2, HPGDS, COL5A1, CD1D, SLC12A3, GPD1, GDPD3, LRP2, DDX60L, PRICKLE2, TNFSF15, TNFAIP6, SLC4A11, CDCA7L, PODXL, HLA-DPA1, IFFO1, NR2F1, CA9, KIF20A, BSN, MYLK4, ASS1, AP1S3, CD38, CLEC7A, GLYAT, MDFIC, RAB17, PBK, PLEKHF2, DUSP9, IFNGR2, PROZ, P2RY8, CFAP96, NRG3, MAL2, CYFIP2, TBXAS1, COL23A1, EOGT, C1orf210, SLC25A48, GYPC, PRLR, AOX1, PXMP2, SOST, FTCD, CAVIN3, GLDC, BST2, LLGL2, SCUBE3, CPN2, SPARC, GPC3, CLIP2, SHISA3, PRAP1, AP1S2, NOTCH3, DIRAS2, CLEC5A, RASSF10, TFAP2B, MPEG1, SLC12A6, HGD, TMEM140, CD300LF, CXCR4, JHY, MS4A6A, GPX3, SHC2, SLC22A6, FABP6, PLAUR, LPCAT1, TRPM3, GMPR, SLC30A9, EIF4EBP1, APOBEC3C, TIMP1, KCNH6, NTNG1, AGXT, GALM, IFI44L, SLC35G2, PRDM1, HMGCS2, ARL4C, HRH1, KLF15, BTN2A2, SLC6A3, FMO5, GPD1L, TMEM87B, PON3, HPD, PSTPIP2, HOGA1, MT1X, RAP2B, LYN, SELENOP, PKM, THRB, HIGD1B, GPX8, PRSS8, TMSB10, TRIM71, PRIMA1, NLRC5, ADGRL4, SLC16A6, PTPRC, JAG2, NCK1, GXYLT2, CXCL9, CCL5, FKBP11, HSPA2, SRGN, EMP3, LPXN, CPE, CYB5D2, ENO2, RERGL, MS4A7, MOCOS, ZNF385B, CDH9, SERPINA5, NLGN1, TNFSF4, PCDHB16, MYOM2, MYO3A, ADA, IL20RB, FCGR2B, APOM, PTGS1, DHRS11, CLEC2B, ACOT4, RFC2, OVOL2, LILRA6, HINT2, DDC, GJA3, CPOX, C12orf56, CA4, ANXA4, ALB, HLA-DMB, PUS7, ANK3, PHYHIP, GLYCTK, SLAMF8, TNFRSF1B, LEPROTL1, MTFP1, TOP2A, SHISA2, EEIG2, SKA3, SORCS3, EVA1C, PPP1R3C, BTN3A1, FREM1, PRDX4, PHKA1, NR3C2, C7, KCNJ2, EDN1, PROC, LPGAT1, UMOD, PLAT, PLA2G7, SUCLG1, PNCK, AEBP1, LAG3, C19orf33, PYGL, PTH1R, QPRT, CD99, TCEAL7, GPR82, ZNF320, ANGPTL1, IRF2, FGFR3, BUB1B, SPATA17, BSND, RSPH9, LRRN2, LILRB2, WT1, ARHGAP9, TYMP, SEMA3G, ECHDC3, GBA3, ZNF512, SPAG4, NDNF, PCSK5, DGKD, PTPRO, IGDCC4, DUSP10, H2BC12L, TMEM132E, SLFN12, AGMAT, TLR1, CD84, PFKFB2, ST3GAL5, LINGO2, SPMIP6, HEPACAM2, WWC3, BHMT, UPB1, WDR54, CLSTN2, DAO, RAB33A, DPP6, RRAD, ADGRF1, RHOG, NCF2, RTP4, TPX2, KIF14, NEBL, CCND1, ANXA5, PIWIL4, PVRIG, SLC34A1, OLR1, CCDC112, TBATA, SASH3, ACE2, RPL3, CDCA2, SCIN, KLK1, CD247, ACOT12, GJC1, PFKFB3, GSTM3, SEMA4B, AQP11, C8B, RPA4, ID3, CD300A, SLC9A9, SNRNP200, ENPP6, CLDN10, PYCARD, NFASC, HLA-F, PLG, HNRNPU, CYP2J2, TMEM91, MPP7, RAX, SPIRE1, HAMP, AKR1A1, INTS6L, HMMR, CDCA7, NPHS1, TCIM, TKFC, ACO1, PTGER3, SLC16A2, LILRB3, LY86, ZNF532, PRR7, ATP6V0E2, RPS21, DTX1, RNF175, CTXN3, SCGB1D2, CDK18, RNF24, S100A9, ASB15, H4C11, PRAME, KDM2B, NAMPT, VLDLR, CENPW, ALAD, NRK, ADA2, SLC17A1, SLC23A1, GPR65, ALDOB, BDH2, CEL, CD36, TAF1D, UPP2, GPR34, SIGLEC1, ISG20, BID, PTTG1, SAMD9L, PDHB, CCN2, ELK3, RAB42, TMEM25, RUNDC3B, SEMA5B, CCNE2, STING1, KRABD3, FBP1, FMN2, LST1, TREH, FNDC3B, QRFPR, SH3GL2, THSD7A, MSANTD3, NEDD4L, C3, IRF6, NTN4, AP1M2, SLC26A7, SIRPB2, HLA-A, CD14, ARPC1B, ADGRE2, HAO2, TMEM44, ACSM3, EHBP1L1, SYTL2, GPC5, LIPG, SLA, NPNT, SLC13A3, KDF1, RBP4, VWF, PELI1, ABHD14B, CXCL11, NUSAP1, EVL, GGT6, FOXJ3, ACMSD, TRHDE, PSORS1C1, GPT2, PRSS16, AOC1, RASSF2, CALHM6, NR1I3, RNF166, VDR, ESRP1, CYP27B1, LYPLAL1, RECQL, GAS2L3, ECHS1, HAUS2, GPNMB, ZCCHC18, SLC27A2, TOX3, RBCK1, ABCG1, SLC51A, FAM216A, MT1F, DHDH, CDCA4, RASD2, UNC5D, DDIT4, IL17RB, COL6A3, EPHA3, PTPRD, EZH2, KIAA0930, ZNF680, RNF125, HLA-G, SAP30, ALDOC, MTCP1, ITGA3, COMMD8, GSAP, SAMD9, IFI16, DPEP1, CAPN6, CHIT1, H3C6, SMKR1, ARL2, GABRB2, GNB4, ACKR3, NPY1R, STRIP2, PCDH9, FDX1, GDI1, RNF152, APOL1, ANKRD13A, FCAMR, AFAP1L1, ALPL, CPNE2, SRD5A2, SALL3, FYB1, ALDH3A2, TGFBR3, CORT, GNA15, CADPS2, GIPC2, DACT2, ECRG4, CTSS, XAF1, ANLN, SOWAHA, TLR3, TSPAN8, SAMSN1, FABP5, GRAMD4, HSPA6, PIK3CG, MAP4K4, MPPED2, SMC4, PDGFRB, ALDH2, RDH13, C6orf141, ZGPAT, HYKK, GPHN, LOX, ANXA2R, PAQR6, TMEM267, POFUT4, GABRB3, ANK2, CLDN14, REN, ABCA1, HCAR3, RNF212B, CLNK, BCAS1, PAPPA2, LCK, CASP4, BMP2K, HILPDA, IGBP1, LRP4, PACRG, FILIP1, GAS1, AMBP, ENTPD5, SOX11, CD96, GLIPR1, GHR, PVALB, CNRIP1, ACP3, KNTC1, DPYSL2, GAL3ST1, SMIM24, ATAD2, HHEX, PLS1, RAB27A, CCN5, CLIC3, HEY1, APOD, PANK1, CHGB, SFXN2, RSAD2, CLMN, MT1M, RNASEH2A, CNDP1, LHFPL2, GPR183, C5, WLS, TNFSF9, PHGDH, IRF7, MYC, IL21R, RNF149, ZBED2, LSP1, GAPT, CLU, RHBDF2, CAND2, BSPRY, MILR1, CST3, RUBCNL, IDO1, BICDL1, SLC4A1, BCAT1, LAMC3, IL7, EBF2, CIRSR, UBASH3A, NUDT6, ESRRG, TUBA1B, PRELID3A, TUBB2A, VMP1, GRHL2, CHDH, SLC38A1, PALS1, MYO1F, MAN1C1, XPNPEP2, LAIR2, CNTN3, ANGPTL3, OLFM4, TOX2, DNMT1, SLC7A5, ZNRF3, RND3, SCRN2, RHOH, AHRR, TREM2, SLC22A2, PTGER2, SLC15A3, TM7SF2, PAK6, EPHX1, SLC22A12, DIRAS3, TMEM45B, FUT3, TMEM123, ABCC3, PNP, GPR4, ALDH1B1, SAT2, HLA-DMA, PPP1R18, BEX1, TMPRSS2, TUBAL3, CDH5, SLC22A8, ARHGAP22, PGF, COL6A2, VAT1L, TMEM213, PAG1, BGN, SLC6A13, DNASE2, NNMT, VEPH1, FCRLB, AFM, APEH, ENOX1, MCUR1, PEG3, C5orf46, LRRK1, SLC12A1, CYP8B1, UGT3A1, TAF1A, ITGAM, ALOX5, G6PC1, GGH, ARRDC2, EPCAM, NMU, RCN1, DNAJC12, BAZ1A, TLN2, FHL2, ASAP1, PARP12, SLFN13, RDH12, PDE1A, RALYL, NUCB2, PIGR, CD27, PECAM1, STRADB, PCDHGA4, EGF, OAS1, NUDT17, DOCK2, ETNPPL, RHCG, TTC39C, PRRG2, RAP1GAP, VWA8, NBPF4, TFPI2, CD69, APOC1, ACOX2, CRYL1, RNASET2, PRF1, FCGR3B, PBX1, BMP7, CEACAM1, ELF5, P2RX7, EDNRA, CRLF3, OGDHL, ANGPTL2, SLC22A7, VKORC1, PSTPIP1, LIMD2, BCHE, PRTFDC1, SUOX, CCR7, KLK6, ECI2, AASS, HSPB8, TBC1D13, CYSLTR1, SLC7A8, HVCN1, LNPK, CXCL10, APOBR, RGS5, JCHAIN, CAPN3, OAT, GLRX5, ZNF684, TMEM174, BICD1, IKBIP, VENTX, OSMR, GCH1, ARHGEF3, EGLN3, TCF21, COXFA4L3, CSF2RB, PLXDC1, ADH6, ASRGL1, PNMA2, SLC10A2, HLA-E, CENPH, IGFBP3, BHLHE41, ACAD8, TNFAIP8, INPP5J, FN1, LIPA, RPL36, EHHADH, DEPP1, SLC7A11, CXCL16, FAS, CDCA5, GNLY, GSTA3, SLC4A4, CD53, CP, MT3, GPR155, CLGN, CDH16, FLNA, PLAC8, SERPINB9, RACGAP1, NFE2L3, ACAA1, OR51E1, PKIB, PBLD, NPTX1, EMCN, CCL20, PRC1, KIAA1549, PGBD5, RASL12, CCNA2, CORO1A, EVI2A, MS4A14, NEFL, TLR8, MAN2B1, PRR15L, FOXM1, THEMIS, LAMP3, PDP2, HBQ1, LAD1, INSYN1, CYP2B6, MKI67, CISH, WNT10B, C5AR1, CCDC127, HSD11B2, SLC7A13, MCTP1, C1QA, ANXA2, SMIM5, MSC, ADORA3, MAD2L1, SMCO3, GFI1, ST6GALNAC3, MET, SLC44A4, BEX5, CARD16, PPFIA4, MYO1G, ADAMDEC1, TAGLN2, CENPM, SLC2A12, SLC22A24, TMEM252, CLIC1, PAPPA, SLC25A20, GRHPR, ITIH3, CD3G, LHPP, CXCL14, WDR72, GIMAP6, GATA3, FH, C1QC, FLI1, AHNAK2, PALM3, COLEC11, RFWD3, COX6A2, CLDN8, CFH, MTCL1, ATP2C2, NQO2, NOD1, KCNK6, SKIDA1, HS3ST2, PIK3C2G, HS6ST2, ALS2CL, SLC52A3, AKR1B1, SNAP25, CD33, PLK2, MSRA, PCED1B, PSD4, CDKL2, GJB1, TUBB2B, CD52, H2AC8, CCBE1, CHST15, PCYT2, CRYAA, SCARB1, SLAMF7, GPR15LG, ACSM2A, FOXD1, FAP, PM20D1, NCAPG2, TNFRSF10B, ZNF429, MDK, ALDH4A1, DNAJC28, CD8A, IGSF6, CHL1, NCF4, RAB11FIP3, CUBN, QNG1, GBP4, MYO6, SEPHS2, RBP2, RORB, IRX1, UBE2L6, HK2, RTN2, SH3BGRL3, USP2, MZB1, PLA2G2C, DDX25, GK, MOGAT1, NOX4, DCLK1, ALDOA, PIMREG, BCL11B, UGT2B28, TAPBP, PLIN2, BCKDHB, MTCH2, TCIRG1, RAC2, SYNM, PILRA, IL32, GLUL, PPDPFL, INHBB, ZC3HAV1L, DTX3L, SUCNR1, JAML, KCNMB2, AMPH, PCK1, GCAT, ANKRD36C, PRR15, IYD, DUSP1, PROCR, NPTX2, SUGCT, LPA
Column: peerj-07-8096-s001.xls-stage_four-genesymbol
Caption: Raw data of key differentially expressed genes in ccRCC  Click here for additional data file

Paper: PMC6883955 (part 4 of 4)
